Paper: PMC9776865
Gene lists read by software from the paper's tables and supplementary files (Rummagene). Names were converted to human gene symbols, whatever the organism studied; row order is not kept.

Column: cancers-14-06224.nxml--Genes
Caption: 4 most prevalent genes were then included for statistical analysis (KRAS, TP53, SMAD4, CDKN2A) (**Table 2**)  Prevalence of genomic alterations in PDAC resection specimens. The 4 most prevalent gene mutations are presented in boldSignificantly mutated genesKRASTP53SMAD4CDKN2AARID1ATGFBR2NF1OncogenesBRAFEGFRERBB2FGFR1GNASMETPAK4DNA damage repair genesBRCA2ATMTumor suppressor genesRNF43ACVR2ASMAD3TSC2Chromatin modification genesKDM6AKMT2CPBRM1SMARCA2SMARCA4
Genes (21): ACVR2A, EGFR, ERBB2, BRCA2, KMT2C, ARID1A, MET, SMAD3, KDM6A, PAK4, FGFR1, SMARCA4, GNAS, ATM, RNF43, BRAF, TSC2, PBRM1, TGFBR2, NF1, SMARCA2
